Paper: PMC8166819
Source: Rummagene, which extracts columns of genes from supplementary tables. Genes are given as human symbols even where the study used another organism, and not in the table's order.

Column: 41525_2021_202_MOESM3_ESM.xlsx-Sheet1-gene_symbol
Caption: RNA-seq analysis to identify immune cell-specific molecular markers (Fig. 1b, c and Supplementary Data **2**)  Supplementary Data 2
Genes (172): ADAM28, AIF1, ALDH2, ALOX5, AOAH, ASF1B, ASPM, ATAD2, AURKB, BANK1, BATF, BCL11A, BCL11B, BIRC5, BLK, BUB1, C12orf75, C1orf162, CAMK4, CCL4, CCL4L1, CCL4L2, CCNA2, CCR7, CD14, CD163, CD19, CD2, CD22, CD27, CD28, CD37, CD3D, CD3E, CD4, CD48, CD5, CD69, CD7, CD79A, CD79B, CD86, CD8A, CD8B, CDK1, CENPF, CENPM, CENPU, CORO1A, CRIP1, CSF1R, CST7, CTLA4, CTSW, CXCR4, CYBB, CYTIP, DGKA, DNAJC9, DTHD1, EZH2, FANCI, FCER1G, FCGR3A, FCRL1, FCRL3, FGD2, FYB1, GIMAP4, GIMAP7, GPR183, GZMA, GZMH, GZMK, HCK, HLA-DMA, HLA-DMB, HLA-DPA1, HLA-DQA1, HLA-DQA2, HLA-DQB1, HLA-DQB2, HLA-DRA, HLA-DRB1, HLA-DRB5, HMGB2, HVCN1, ICOS, IFI30, IGLL5, IGSF6, IKZF1, IL2RB, IL32, IL7R, IRF8, ITGB2, ITK, ITM2A, KIF22, KIFC1, KLRK1, KNL1, LAG3, LAT, LCK, LCP1, LGALS9, LILRB2, LILRB4, LMNB1, LST1, LTB, LYN, MAD2L1, MKI67, MNDA, MPEG1, MS4A1, MS4A6A, MYO1G, NCF1, NKG7, NUSAP1, PAX5, PDCD1, PIK3IP1, PILRA, PLEK, PLXDC2, PRF1, PRKCH, PTPN7, PTTG1, PYHIN1, RAB31, RNASE6, S1PR1, SAMD3, SELL, SELPLG, SH2D1A, SH2D2A, SIRPG, SLA, SMC2, SMC4, SORL1, SPOCK2, TACC3, TC2N, TCF4, TCF7, TGFBI, THEMIS2, TIGIT, TK1, TLR2, TNFAIP3, TNFSF13B, TNFSF8, TOP2A, TOX, TPX2, TXK, TYMS, TYROBP, UBE2C, UBE2T, WDFY4, ZAP70, ZWINT

Column: 41525_2021_202_MOESM2_ESM.xlsx-Sheet1-All_potential_targets_of_MIR650
Caption: c and d were visualized, and all potential targets are shown in Supplementary Data **1**  Supplementary Data 1
Genes (215): ACVR1B, AGPAT4, AHCYL2, AHDC1, AMMECR1L, ANKRD11, ANKRD52, ANXA2, ANXA4, ARHGDIA, ARPC5, ARPP19, ARSK, ASB12, ASB6, ATOSB, ATP6V1A, ATXN1, B3GALT1, B4GALNT1, BBS1, BCAS4, BCL6, BEND7, BRD8, C1GALT1C1, C1orf21, C2CD2L, CACNB1, CALR, CANX, CBX5, CBX6, CDK12, CDKAL1, CELF3, CEP350, CEP85, CHD6, CHN2, CHORDC1, CHTF8, CHTOP, CLASP1, CLCN5, CNP, CORO2B, CREB5, CRY2, CS, CSNK1G3, CSTF3, CTCF, CTNND1, CUL2, DCAF7, DCP2, DCUN1D3, DDX6, DHX15, DUSP19, DZIP3, E2F1, EEIG1, EFNA5, EFNB1, EIF4G3, ELAPOR1, ELF3, EPHA7, ERC1, ERF, EXOG, FA2H, FAM168B, FAM53C, FBRS, FBXO21, FBXW11, FEM1A, FGD1, FHIP1A, FHIP2A, FLNA, FOXP1, FOXP4, FUBP3, FXN, GALNT11, GCLM, GDF11, GIGYF1, GIGYF2, GLS, GMFB, GRIK3, GRIN2D, GUF1, HECTD3, HEY1, HMGA1, HNRNPUL1, HOXA2, HOXB8, IBA57, IFT122, IFT52, IFT80, IGF2BP1, IL17RD, ILF3, ING4, IQSEC2, KCMF1, KDM1A, KDM2A, KIF1A, KLF7, KLHL26, KLHL3, KRT35, KRT6C, LARP4B, LDB1, LDLRAP1, LENEP, LENG8, LETMD1, LHPP, LHX4, LMNA, LRP6, LRRC49, LRRC59, LTN1, LYPLA2, MAFG, MAGI3, MAPK1, MAPT, MBD6, MDM2, MECP2, MED17, MED22, MEPCE, MITF, MLEC, MMACHC, MORN4, MRPS11, MTA2, MTM1, MTMR4, MXI1, NACC1, NALF2, NCOR2, NCS1, NDEL1, NDUFA7, NECAB3, NECAP1, NENF, NEURL4, NFAT5, NHEJ1, NKAIN2, NKAP, NKX3-2, NOL6, NONO, NPTXR, NR1D1, NR6A1, NRF1, NSUN7, NUCB1, ONECUT2, OTUD5, PABPC5, PACS1, PAPOLG, PBX1, PCDHGC3, PCLO, PCNP, PDS5A, PICK1, PIK3C2B, PLEC, PLEKHG5, POLR1G, POLR2G, PRR3, RAB11FIP4, RAB5B, RAC1, RFX7, RIMS4, SERBP1, SHC1, SLC41A1, SMG1, SOX12, SRSF1, STRADB, SYDE1, TNRC6B, TRAF4, UBE2D2, UBE2M, UHRF2, WASF2, YIPF6

Column: 41525_2021_202_MOESM2_ESM.xlsx-Sheet1-Unnamed_1
Caption: c and d were visualized, and all potential targets are shown in Supplementary Data **1**  Supplementary Data 1
Genes (207): INTS3, IPO13, IREB2, IRF3, IRGQ, ISOC2, ITGA2B, ITGA3, ITPK1, ITPKC, JAG2, JMJD1C, JMJD4, JOSD1, KANSL1, KANSL2, KANSL3, KARS1, KAT6A, KAT6B, KATNAL1, KBTBD2, KCNG1, KCNV2, KCTD5, KCTD9, KDM3B, KDM5A, KHDRBS1, KHSRP, KIAA1958, KIF13B, KIF1B, KIF1C, KIF3A, KIF3B, KIF3C, KIF5B, KLC3, KLF10, KLF15, KLF3, KLHDC10, KLHDC8A, KLHL20, KLHL21, KPNA4, KPNA6, KRAS, KRT6A, KTN1, L2HGDH, LAMC1, LCOR, LEF1, LEMD2, LETM1, LFNG, LIMD1, LIN54, LIX1L, LMX1B, LNX1, LNX2, LPAR2, LRFN1, LRP10, LRRC20, LRRFIP1, LRRFIP2, LSM12, LTA4H, LUC7L, LUC7L3, LY6G5B, LYRM1, LYRM4, LZTR1, MACF1, MACROD2, MAD2L1BP, MAD2L2, MAGI1, MAGT1, MAMSTR, MAN2B2, MAP1B, MAP2K2, MAP7D1, MAPK13, MAPK8IP3, MAPKAP1, MAPKAPK5, MAPRE1, MARCKSL1, MARK1, MARK2, MARS2, MAST3, MAZ, MBD1, MBD5, MBOAT2, MCM5, MDGA1, MDGA2, MEAF6, MED13, MED13L, MED14, MED20, MEF2D, MEIS3, MESP2, METAP2, METTL14, METTL16, METTL9, MFN1, MFSD2A, MGA, MGAT4A, MGST1, MICAL2, MICALL1, MKI67, MLH1, MLXIP, MME, MMP15, MMP16, MMS22L, MOB3C, MOCS1, MON2, MORN5, MOSPD3, MPDU1, MPHOSPH8, MPI, MRPL12, MRPL23, MRPL33, MRPL43, MRPL52, MRPS10, MRPS14, MRPS18A, MRRF, MRS2, MSL1, MSL2, MSMO1, MTCH1, MTHFD1L, MTHFD2, MTMR12, MTMR8, MTO1, MTPAP, MTSS1, MTX1, MUC12, MUL1, MXD1, MYADM, MYBPHL, MYL12B, MYO18A, MYPOP, MYRIP, N4BP1, NAA15, NAA25, NAA50, NAB1, NAB2, NADSYN1, NANP, NAP1L5, NAPA, NARF, NAV1, NCAPG2, NCBP1, NCDN, NCOA2, NDE1, NDRG2, NDST1, NEDD4L, NEDD8, NEK2, NF2, NFIA, NFIB, NFKBIL1, NFYC, NIF3L1, NIT2, NKTR, NLE1, NLGN3, NLRX1, NMB, NME1-NME2, NME2

Column: 41525_2021_202_MOESM2_ESM.xlsx-Sheet1-Unnamed_2
Caption: c and d were visualized, and all potential targets are shown in Supplementary Data **1**  Supplementary Data 1
Genes (214): ABTB3, ARK2N, BKGD, BMP8A, BMPR1A, BPIFA1, BPTF, BRD1, BRSK2, BRWD3, BTBD7, BUB3, C11orf24, C16orf95, C17orf75, C19orf53, C1orf74, C2CD3, C2orf72, C6orf132, C9orf85, CA13, CACNG1, CALCA, CAMK2A, CAMK2G, CAMKK1, CAMKK2, CAND1, CAPN10, CAPZB, CASC3, CASP8AP2, CATSPER2, CBFA2T2, CBX3, CCDC127, CCDC137, CCDC167, CCDC38, CCDC59, CCDC6, CCDC78, CCNB1, CCNJL, CCNP, CCNY, CCT3, CD109, CDC42, CDC5L, CDCP1, CDH24, CDH26, CDK18, CDK20, CDK2AP1, CDK5R2, CDKN1A, CDR2L, CEACAM16, CEBPB, CEBPG, CELF1, CELSR2, CELSR3, CENPB, CENPH, CENPN, CENPP, CEP152, CEP89, CERS2, CERS4, CERS5, CGGBP1, CHCHD5, CHD3, CHERP, CHIC1, CHKB, CHRM3, CHRNB2, CHST1, CHSY3, CIDEB, CITED4, CKAP2L, CKMT1B, CKS1B, CLDN7, CLIP1, CLSPN, CLTC, CMPK1, CMTM1, CNFN, CNN3, CNNM3, CNOT6, CNST, CNTD1, CNTFR, COBL, COL24A1, COL5A3, COLEC11, COPG1, COPS4, COQ5, CORO1C, COX18, CPD, CPLX1, CPLX2, CPNE4, CPNE8, CRABP2, CRAT, CRCP, CREB3L2, CREB3L4, CREBZF, CRK, CRKL, CRLF3, CSNK1G1, CSNK1G2, CSPP1, CSTB, CSTPP1, CTAG1A, CTAG1B, CTDSP1, CTDSP2, CTDSPL, CTDSPL2, CTF1, CTNNA2, CUEDC1, CUEDC2, CUL3, CXXC1, CYP20A1, CYP2B6, CYP4A11, CYP51A1, CYP8B1, CYTH3, DACH1, DAD1, DAG1, DAGLA, DAO, DBF4B, DBNDD2, DBR1, DCAF10, DCAF11, DCAF5, DCLK1, DCPS, DCTN3, DCTN5, DDR1, DDX1, DDX19A, DDX19B, DDX55, DECR2, DEFB105A, DEFB105B, DEGS2, DFFA, DGCR2, DGKA, DHRS3, DHX40, DHX8, DIP2C, DIRAS1, DISP1, DLG4, DLGAP1, DLX1, DMBX1, DMWD, DNAJA2, DNAJB1, DNAJB5, DNAJC16, DNAJC21, DNAJC9, DNAL1, DNMT3A, DOCK1, DOT1L, DPF2, DPH1, DPP4, DPP8, DPY19L3, DPYSL4, DRD1, EOLA1, EOLA2, GOLM2, IFT38, PGBDF, PIERCE1, SPATA31H1, SPMIP5, SPRING1, XTBD1

Column: 41525_2021_202_MOESM2_ESM.xlsx-Sheet1-Unnamed_3
Caption: c and d were visualized, and all potential targets are shown in Supplementary Data **1**  Supplementary Data 1
Genes (226): NHERF1, RICTOR, RIF1, RIMKLA, RIMKLB, RLIM, RNF169, RNF187, RNF207, RNF217, RNFT2, RNPEPL1, RPL10L, RPL15, RPL18A, RPL23A, RPL24, RPL28, RPL3, RPS20, RRAS, RRP15, RSBN1, RSL1D1, RTN4, RUNDC3B, S100A1, SACM1L, SAMD12, SAMD5, SATB2, SAV1, SCAF4, SCAMP4, SCAP, SCARB1, SCD, SCLT1, SCN1B, SCN4A, SCN8A, SCOC, SCRN1, SCUBE3, SDHAF2, SDHD, SDK1, SDSL, SEC16A, SEMA4G, SEMA6C, SEMA6D, SERF2, SERPINE1, SF1, SFN, SFR1, SFXN3, SGCD, SGSM2, SH3GL1, SH3GL2, SH3GL3, SH3PXD2B, SH3RF2, SH3TC2, SHB, SHBG, SHISA6, SHISA7, SHMT1, SHMT2, SHOX2, SIAE, SIN3A, SLC12A2, SLC16A3, SLC16A8, SLC17A5, SLC22A17, SLC22A2, SLC27A4, SLC29A1, SLC2A1, SLC30A10, SLC30A6, SLC30A8, SLC35A2, SLC38A5, SLC39A10, SLC43A1, SLC46A1, SLC4A8, SLC6A15, SLC7A13, SLC7A5, SLC9A6, SLITRK2, SLTM, SMAD1, SMARCC1, SMARCC2, SMARCD2, SMARCE1, SMOX, SMPD4, SMS, SMYD2, SMYD4, SNAPC3, SNCB, SNF8, SNRNP35, SNRNP70, SNRPD1, SNTB1, SNTB2, SNURF, SNX14, SNX16, SNX4, SNX6, SOCS2, SOCS5, SOCS6, SORT1, SOS2, SOX9, SP1, SP3, SPA17, SPAG16, SPATA12, SPATS2, SPC24, SPEN, SPPL2A, SPRYD4, SPTB, SQSTM1, SRCAP, SREBF1, SREBF2, SREK1IP1, SRF, SRGAP2, SRRD, SRRM2, SRSF11, SRSF2, SRSF3, SRSF4, SSBP2, ST7L, ST8SIA2, STAG2, STARD3, STAU1, STEAP3, STK25, STK35, STK36, STK38, STK39, STK4, STOML2, STRAP, STRC, STX16, STX17, STX1A, STX5, STYX, SUMF2, SUN3, SUPT7L, SUZ12, SV2C, SVIL, SWT1, SYN2, SYNGAP1, SYPL1, SYT14, SYT7, SYT9, SZT2, TAF12, TAF8, TAOK2, TARBP2, TARDBP, TATDN2, TBC1D12, TBC1D2, TBC1D24, TBCK, TBKBP1, TBL1XR1, TBL2, TBR1, TCEA1, TCEANC2, TCHH, TCTN3, TDP1, TERF1, TERF2, TET2, TET3, TFAP4, TFCP2, TFDP2, TGFBR1, TGOLN2, THOC2, THRA, TIA1, TIMM10, TIMM8A, TIMP3, TINF2, TIPIN, TLCD2, TLE1, TLE3

Column: 41525_2021_202_MOESM2_ESM.xlsx-Sheet1-Unnamed_4
Caption: c and d were visualized, and all potential targets are shown in Supplementary Data **1**  Supplementary Data 1
Genes (207): ABCB8, ABCC6, ABCF1, ABCG8, ABHD16A, ABHD2, ACAD9, ACAP2, ACIN1, ACOX1, ACTR1A, ACVR1, ACVR2B, ADAM15, ADAT1, ADAT3, ADCY6, ADD2, ADO, ADRB2, AFF4, AK1, AKAP10, AKIRIN1, AKR7A2, ALDOA, ALDOC, AMIGO2, AMMECR1, AMOT, AMOTL1, ANAPC16, ANGPTL4, ANK3, ANKAR, ANKHD1, ANKMY1, ANKRD16, ANKRD24, ANKRD50, ANKS1B, ANKS6, ANXA6, ANXA7, AP1AR, AP1B1, AP1G1, AP1S2, AP3B1, AP3M1, AP3S1, APBB1, APBB2, APC, APH1A, API5, APLP2, APOA5, APOO, APTX, AR, ARF1, ARFIP1, ARHGAP35, ARHGAP39, ARHGAP5, ARHGAP6, ARL10, ARL5A, ARL8A, ARMC5, ARRDC1, ARRDC4, ARV1, ASAP1, ASH1L, ASPDH, ASTN2, ATAD2, ATG13, ATG14, ATG2A, ATG9B, ATL1, ATN1, ATP13A3, ATP1A1, ATP1B3, ATP6V0A1, ATP6V0A2, ATP6V1B1, ATP6V1C2, ATP7B, ATP8A2, ATXN1L, ATXN2L, ATXN7L1, AXDND1, AXIN1, B4GALNT3, B4GALT5, B4GALT7, BAAT, BANP, BAX, BAZ1B, BAZ2A, BBC3, BCAM, BCAR1, BCAT2, BCL10, BCL11A, BCL2L2, BCL2L2-PABPN1, BCL7A, BCL7B, BEAN1, BEST1, BEX2, BICD1, PDE11A, PHACTR4, PHYHD1, PIK3R1, PIP5K1A, PITPNM2, PLA2G4D, POLA2, POMGNT1, PPP2R1B, PRKAA2, PRKAR1A, PRPF8, PRRC2B, PSD2, PSKH1, PSME3, PTDSS2, PTPN14, PTPRJ, PURA, PYROXD2, QRICH1, R3HDM1, RAB2B, RAB3GAP1, RAI14, RAPGEF2, RAVER1, RCOR3, RDH10, RHOT1, RNF4, RPP25, RXRB, S100PBP, SCP2, SENP5, SERTAD3, SETD5, SEZ6L2, SFXN2, SIX5, SLAIN2, SLC27A1, SLC44A1, SMARCD1, SNRNP27, SPAG17, SPRY4, TANC2, TAOK1, TBCA, TBCCD1, TCTN2, THEM5, THTPA, TMED2, TMEM209, TMEM214, TNPO1, TNRC6A, TRIOBP, TTC5, TXLNA, TXN2, UBE2Q1, UBXN1, ULK3, USP2, USP22, USP34, VANGL2, WDTC1, ZC3H11A, ZER1, ZFHX2, ZFHX4, ZMYM3, ZNF451, ZNF587, ZNF619, ZNF69, ZNF827, ZNF850, ZSCAN29

Column: 41525_2021_202_MOESM2_ESM.xlsx-Sheet1-Unnamed_5
Caption: c and d were visualized, and all potential targets are shown in Supplementary Data **1**  Supplementary Data 1
Genes (212): NMNAT1, NNAT, NNT, NOP2, NOTCH3, NOTO, NPEPPS, NPLOC4, NPSR1, NR1H3, NR2C1, NR2C2, NR2E1, NRCAM, NRG1, NRIP1, NT5DC3, NTRK2, NUDT16, NUDT4, NUDT8, NUFIP1, NUMA1, NXF1, OCIAD2, OGT, OPN1MW, OPN1MW2, ORMDL1, OSBPL3, OSCP1, P2RX6, P2RY11, PABPC1L2A, PABPC1L2B, PABPC4, PAFAH1B1, PAK1, PAPOLA, PARD3, PARP16, PARP2, PATZ1, PAX2, PCCB, PCDH1, PCDH7, PCDH9, PCDHGA1, PCDHGC5, PCF11, PCGF5, PCMTD1, PCSK4, PCYT2, PDE7A, PDGFA, PDGFB, PDK1, PDLIM7, PDPR, PDZD7, PEG10, PELP1, PFAS, PFKFB2, PGAM5, PGAP1, PGF, PGM1, PGM2L1, PGPEP1, PHACTR1, PHAX, PHC2, PHF12, PHF20L1, PHIP, PHKG2, PHLDB1, PHPT1, PIGS, PIGT, PIK3C2A, PIK3C3, PIP4K2C, PITPNA, PKIG, PLA2G6, PLAG1, PLAGL2, PLCB4, PLCXD1, PLEKHA7, PLEKHG3, PLEKHG4, PLEKHG6, PLIN5, PLOD1, PLXNA1, PLXNB1, PMPCA, PNKD, PNO1, POGLUT1, POLDIP2, POLDIP3, POLE, POMZP3, POU2F1, PPARGC1A, PPEF2, PPIL4, PPIL6, PPM1B, PPME1, PPP1CA, PPP1R13L, PPP1R15A, PPP1R15B, PPP1R16A, PPP1R3D, PPP1R8, PPP2CA, PPP2R2A, PPP3CB, PPP4R4, PPP6C, PPP6R2, PRDX6, PRG2, PRKAB2, PRKCA, PRLR, PRMT8, PROX1, PRP4K, PRPF40A, PRR7, PRRC2A, PRRT2, PRY, PRY2, PSD4, PSMB5, PSMD1, PSMD11, PSMF1, PSPH, PTAR1, PTBP3, PTCD2, PTEN, PTER, PTGES2, PTGES3, PTGR2, PTHLH, PTK2, PTK6, PTPN11, PTPN9, PTPRN, PUM2, PURB, PVR, PXMP4, QPCTL, RAB11B, RAB14, RAB15, RAB1A, RAB36, RAB38, RAB3B, RAB40A, RAB5C, RAB6B, RABEP2, RABGGTA, RABL2A, RACGAP1, RAF1, RALBP1, RALGAPA1, RALGDS, RANBP17, RANBP9, RAP1GAP, RAP2B, RAPH1, RARA, RARG, RARRES2, RASA1, RBBP5, RBBP6, RBFOX1, RBM14, RBM14-RBM4, RBM17, RBM23, RCN2, RCOR1, RDH13, RDX, RELL1, REM2, REPS2, REXO2, RFX2, RGS9BP

Column: 41525_2021_202_MOESM2_ESM.xlsx-Sheet1-Unnamed_6
Caption: c and d were visualized, and all potential targets are shown in Supplementary Data **1**  Supplementary Data 1
Genes (214): ARB2A, BPNT2, CEP20, DRC4, DSN1, DTL, DTNA, DTNB, DTWD2, DUSP9, DYNC1LI1, DZIP1, E2F2, E2F3, EBF4, ECE2, ECM1, EDARADD, EDEM3, EEF2K, EEPD1, EFHC1, EFNB2, EFNB3, EIF4EBP1, EIF4ENIF1, ELAVL1, ELAVL2, ELF2, ELL2, ENOPH1, EPB41L4B, EPGN, EPHB4, EPS15L1, ERAS, ERBB4, ERCC1, ESF1, ESRP2, ESRRA, ETNK1, EXOSC8, EZH2, FADS3, FADS6, FAF2, FAHD1, FAHD2A, FAM120A, FAM120C, FAM171B, FAM178B, FAM186B, FAM193A, FAM199X, FAM3C, FAM76A, FANCA, FANCB, FANCE, FAR1, FBF1, FBLIM1, FBXO33, FBXO41, FBXO7, FBXW7, FBXW8, FBXW9, FCHO2, FEM1C, FEZ1, FGD4, FGF19, FGFR2, FHDC1, FHIT, FITM2, FKBP1A, FKBP5, FLCN, FMO5, FMR1, FNBP1L, FOXJ3, FOXK1, FOXN3, FRS2, FRYL, FTO, FUZ, FZD4, G3BP1, G3BP2, GAB2, GABARAPL1, GABPB1, GAL3ST1, GALK1, GALNT2, GAS2L1, GAS7, GATAD2A, GATAD2B, GBA2, GCM1, GDA, GDE1, GDI1, GEMIN6, GEMIN7, GEN1, GGCX, GGPS1, GIN1, GJC1, GK5, GLG1, GLMN, GLRA2, GLUL, GMPPA, GNAI3, GNAS, GNPTG, GNS, GOLPH3, GPAA1, GPAM, GPATCH1, GPATCH8, GPCPD1, GPHN, GPKOW, GPR107, GPR137, GPR156, GPR37L1, GPR61, GPX3, GRB2, GSPT1, GSR, GSS, GTF2A2, GTF2E1, GTF2H4, GTF3C3, GTF3C6, H6PD, HADHA, HAPLN4, HAT1, HAUS3, HAUS4, HAUS5, HAUS6, HBP1, HCAR1, HCN3, HDAC5, HEATR1, HECTD1, HECTD2, HERC2, HERC4, HEXIM1, HGS, HIBADH, HINT1, HIPK1, HIRIP3, HK1, HMBS, HMGCS1, HMGN1, HMGN2, HMGXB4, HNF1A, HNRNPA2B1, HNRNPA3, HNRNPAB, HNRNPH3, HOMER1, HOMER2, HOOK3, HOXB1, HOXB5, HOXC6, HOXD11, HP1BP3, HPDL, HRK, HS6ST2, HSD17B1, HSPA1L, HTT, HUWE1, IDE, IER5, IFT88, IGF1R, IGLON5, IGSF8, IGSF9B, IL38, ILK, IMMP2L, IMPDH1, INHBB, INO80C, SACK1B, VCF1

Column: 41525_2021_202_MOESM2_ESM.xlsx-Sheet1-Unnamed_7
Caption: c and d were visualized, and all potential targets are shown in Supplementary Data **1**  Supplementary Data 1
Genes (214): DNAI3, SLC38A12, TLK1, TM2D1, TM4SF19, TM9SF1, TM9SF4, TMCC1, TMED4, TMEM116, TMEM138, TMEM150A, TMEM154, TMEM161A, TMEM168, TMEM184B, TMEM184C, TMEM216, TMEM229B, TMEM33, TMEM41A, TMEM67, TMEM70, TMEM81, TMEM87A, TMEM8B, TMEM91, TMPRSS6, TNFRSF10D, TOM1, TOMM40L, TOR2A, TP53BP1, TP53INP1, TP73, TPRA1, TPST1, TRAK1, TRAPPC2, TRIM13, TRIM23, TRIM3, TRIM45, TRIM52, TRIM6, TRIM65, TRIO, TRIP12, TRMT1, TRPS1, TRPV1, TSC22D1, TSEN54, TSKU, TSNARE1, TSPAN31, TSPAN6, TSPAN7, TSPYL4, TTC39C, TTC7B, TTC9C, TTI1, TTLL4, TTLL5, TTYH2, TUBA3D, TUBB, TUBB2A, TUBB6, TUSC3, TYRO3, UBA52, UBE2D1, UBE2H, UBE3A, UBIAD1, UBL4A, UBN1, UBN2, UBOX5, UBP1, UBR1, UBTD1, UCKL1, UCP3, UFC1, UGGT1, ULK2, UPF1, UPF3B, USF2, USH1G, USP12, USP54, UST, UTP20, VAMP3, VAMP7, VAPA, VARS2, VASP, VAT1, VAX1, VCL, VDAC3, VPS25, VPS37D, VPS8, VSTM2A, VTA1, WASF3, WASL, WBP2, WDFY3, WDHD1, WDR18, WDR37, WDR48, WDR5B, WDR62, WDR82, WHAMM, WIPF2, WIZ, WLS, WNK1, WSB1, XPO5, XPO6, XPO7, XRRA1, YBX2, YDJC, YLPM1, YOD1, YWHAZ, YY1, ZBED4, ZBTB10, ZBTB11, ZBTB3, ZBTB34, ZBTB4, ZBTB41, ZBTB7C, ZC2HC1B, ZC2HC1C, ZC3H12B, ZC3H13, ZC3H14, ZC3H7B, ZC3H8, ZCCHC10, ZCCHC3, ZCCHC4, ZDHHC17, ZDHHC19, ZFAND4, ZFHX3, ZFP3, ZFP62, ZFR, ZIC5, ZMIZ2, ZMYND11, ZNF117, ZNF124, ZNF148, ZNF185, ZNF19, ZNF207, ZNF236, ZNF264, ZNF277, ZNF280C, ZNF317, ZNF341, ZNF365, ZNF383, ZNF385A, ZNF385C, ZNF410, ZNF420, ZNF436, ZNF44, ZNF446, ZNF449, ZNF473, ZNF490, ZNF507, ZNF512B, ZNF516, ZNF527, ZNF546, ZNF560, ZNF573, ZNF581, ZNF587B, ZNF599, ZNF609, ZNF618, ZNF639, ZNF644, ZNF664, ZNF669, ZNF697, ZNF70, ZNF716, ZNF749, ZNF774, ZNF793, ZNF805, ZNF829

Column: 41525_2021_202_MOESM2_ESM.xlsx-Sheet1-Unnamed_8
Caption: c and d were visualized, and all potential targets are shown in Supplementary Data **1**  Supplementary Data 1
Genes (14): BICD2, BLMH, INO80D, INPP5A, INTS10, RHPN2, RIC8A, ZNRF3, ZP3, ZSCAN22, ZSWIM5, ZSWIM6, ZYG11B, ZZZ3
